Paper: PMC11073811
Source: Rummagene, which extracts columns of genes from supplementary tables. Genes are given as human symbols even where the study used another organism, and not in the table's order.

Column: Table_1.DOCX-0-Gene_name
Genes (5): CD44, DDIT4, KLHL24, MUC1, RB1

Column: Table_4.XLSX-Sheet1-Ferroptosis-related_genes_FRGs
Genes (24): ACSF2, ATP6V1G2, CD44, CXCL2, DDIT4, EPAS1, GABARAPL1, GLS2, GOT1, GPX4, KLHL24, LAMP2, LONP1, MT1G, MUC1, PGD, PRDX6, PSAT1, RB1, SCD, SLC7A11, TFAP2C, UBC, WIPI2
